Paper: PMC5573627
Source: Rummagene, which extracts columns of genes from supplementary tables. Genes are given as human symbols even where the study used another organism, and not in the table's order.

Column: v1.xml-Table_1-Target
Genes (9): CD14, CD19, CD4, CD8A, CLEC4C, FCGR3B, IL3RA, NCAM1, PTPRC

Column: v1.xml-Table_2-Target
Genes (7): CCR4, CCR6, CCR9, CD4, CD40LG, IL10, IL7R
